Gene lists read by software from the paper's tables and supplementary files (Rummagene). Names were converted to human gene symbols, whatever the organism studied; row order is not kept.

Genes (2138): HCFC1R1, CDK12, VWA8, TBXA2R, CXCL8, SHISA5, SNX13, DYNC2H1, THOC6, PSMB10, RAB30, CARMIL2, MFGE8, TMEM179B, SEZ6L2, PCBD1, C3orf80, UNC93B1, LMBRD2, SLC12A8, COMMD4, SACS, GPATCH8, SIGIRR, BNC1, ST8SIA4, ABCA8, SATB1, BLNK, HMG20B, FRMPD4, CERS6, LMAN2, CACNA2D1, CRIP1, MSI1, DIP2B, AKAP11, CYB561D2, CYP1A1, B2M, ROR2, TSKS, C5orf46, ECH1, C19orf18, SSNA1, CSNK2B, ZBED4, GSTO1, GRK5, FAT1, CYP26B1, S100A6, ATOSA, FBXO32, DBI, JDP2, NDUFAB1, NR2F6, FXYD5, ATOH8, AKR1C2, LSM2, MTOR, MTLN, ALDH2, FGF12, H1-10, CDK6, IL1RAP, KIF26B, CD84, POP7, ZNF460, ITM2A, ATP2A3, KAZALD1, CHD7, SIRT6, GPR18, ZNHIT2, ZSCAN16, MAP7, VPS13C, COX7A2, HOXB3, C2CD4B, GALNT1, VSNL1, SCARF2, ALPK3, TMTC2, GOLGB1, LAMTOR5, ASAP2, RNASEH2C, SYCP2, PIK3CA, MZT2B, AP4E1, DDO, SLC35G2, GDNF, BLOC1S1, ZNF703, CCDC88A, CHN1, TPRA1, BST1, MBD3, BST2, FMNL2, CHST11, MRPL55, TOMM7, CUTA, ARL2, HRAS, SKIC3, CDH3, CEP57, TRAPPC2L, TRRAP, CLU, PKDCC, RAB11B, EPN3, MVB12A, KIAA0930, TAB3, ELMO1, UBALD1, MYO5A, PCDHGB3, HHIPL1, TSPAN3, CALD1, ITPA, MED23, SEMA3D, GTF2A1, DPY19L2, TOX, TNS3, MAP2K2, ATG2B, ACAN, CIMAP1B, GRB14, TXN2, PROSER2, GPX1, TSPAN5, KITLG, TBCB, ATP13A3, CDK5RAP2, CDC42EP5, MECOM, TNIK, RBM42, COX6B1, MED14, COX5B, FRMD7, ENG, BAMBI, NDUFB6, NPAT, RPS19BP1, NOX4, GSTM3, ATXN7, TXNDC5, NAA38, SLC25A28, DDRGK1, KCNIP3, FHL1, NDUFB10, ACVR1C, NFAT5, GRIN3A, PTGFR, LIMD2, MRPL16, IFI27L2, MTCH1, FLNB, SERPINE2, LUZP2, TM2D2, ICAM1, TFPT, DPYSL3, SSTR2, PTPN11, FEM1B, METRNL, KIAA1549, MPC1, VASH2, UBR1, TUB, SCARA5, PCDHAC2, ZFR, CNTF, RAMP1, PCOLCE2, GADD45G, RABL6, RASSF9, COL10A1, ZNF609, MFAP3, LSMEM2, USF3, UBXN2B, NFKBIL1, PMM1, RHOBTB3, PKDREJ, RERG, FAU, OAS3, DCBLD2, LRFN4, FAT3, SOD3, TFAP2C, ATP11A, FN1, NEDD4, KAT6B, CDIPT, ARHGAP5, FRRS1, KCTD3, IFI27L1, GRIK2, RGS19, NEK6, SECTM1, SEC24C, SAXO4, PRICKLE1, HIGD2A, HLA-E, DECR2, ATP6V0E1, AFAP1, TAF1, SLC7A6, ADISSP, USP24, LRBA, FGL2, REC8, NUDT16L1, HEBP1, CLTCL1, KCNJ14, LGR4, GABRB2, GNG4, ZBED6, CLEC1A, SLC26A2, KAT6A, PALLD, SLC43A2, TGFB2, ARSA, AKR7A2, HTRA3, CLIC1, ATOX1, TMEM161A, MYBPH, COA3, CCDC12, LPP, HS3ST3A1, ZNF770, CAMSAP2, TXNIP, STARD10, PLCL1, ZNF81, ZNF891, CD55, PSME1, DLGAP1, RPL36, ATR, ALDH1L2, DES, BICD1, THBS2, ZNF24, STX17, MKLN1, NDUFA13, C1QTNF6, TSTD2, BEX3, NOP10, CHST1, C11orf68, CYB5R3, G3BP2, CD37, ABHD14A, TMEM141, NRG1, LIFR, BMP2K, TMUB1, HTR1F, GALK1, ENPP5, MRPL54, FTL, TNFRSF11B, VGLL3, MYG1, TRIM58, PALM2AKAP2, HERC1, RHOD, DTWD2, CEP170, SLC61A1, PLEKHH3, PKN3, TEAD1, NDUFC2, CALHM2, ERVW-1, DPP7, ATP5F1E, ATP5MF, PRKCA, HLA-G, MYSM1, IFI6, JMJD7, ENTPD7, CENPF, PRKDC, MANEAL, FRMD4A, ASXL2, B3GALT1, ZFYVE16, SMAD5, LRFN1, PAX9, HDAC11, PSMG3, AFF4, SIVA1, NDUFA1, KCNIP4, RPLP2, TMEFF1, CLDN20, PHIP, OAF, IQANK1, BRPF3, WWC1, WDR36, OST4, SDF4, ZNF579, DUSP23, GNA13, PCDH10, NDUFS3, SURF2, TRPS1, ROCK1, SHISA3, C21orf91, PSCA, FBXL15, QDPR, SLC16A2, CEP250, SGF29, BAX, CAMSAP1, SLC25A36, HOMER2, UNC5C, NME4, SNAI1, THEM6, HYCC1, DNAH11, CTNND1, CCDC8, BRWD3, MMP16, CRYBG3, ICE1, REX1BD, ADAMTS18, MRM3, ST6GALNAC4, SULT1A1, RARRES2, GPR135, TUT7, SLC9C1, MVD, TNKS, PDLIM3, PNPLA2, PLCD3, NDUFS6, FBN2, ATM, SLAMF8, ALS2CL, SNRNP35, IER3, HIPK3, SYNE2, PANK3, DBX2, ZNF697, SLFN5, ISLR, CYP27A1, ITGA4, AASS, CPS1, VCAN, CHLSN, PLOD2, SCAND3, TCEA2, STRN, CISD3, MYLK, SEL1L3, ERC1, SPSB1, MDFIC, DTNA, FGF17, B3GALNT2, HOPX, QSER1, EXPH5, AGO2, QKI, TET1, SLC16A7, RFX3, USP34, COL28A1, SCAI, TET2, SEMA5A, SPX, CTU2, RND1, BBLN, EP400, H2BC12, OLFM1, PRRX2, HSPB6, ELN, ABCC9, USP32, CHMP2A, CCL5, RFNG, RPP25, TSR3, UACA, RIF1, HSPB7, INAVA, GREM2, AOC3, CHCHD10, PTBP3, RANBP3L, SMYD3, RPLP1, ZNHIT1, TRAPPC6A, CCL8, ECM1, INKA1, GRIK3, B3GALT5, TULP4, STAC, GSG1L, CUEDC2, FIGN, RASSF8, DTX2, UQCR10, C19orf53, CCDC85A, PLEKHA8, MRPL48, TEX264, CMTM4, IL32, RHOC, CFH, LOXL1, KANK1, USP47, FAM86B2, NPTX2, FMO1, HAAO, NDUFA3, QTRT1, DPM2, RB1, MAMSTR, SDF2L1, EIF3A, CAPS, GTF2H5, HSPB8, PCDH19, TMEM109, CILP2, MRPL27, FZD4, R3HDM1, COL3A1, RALGAPA1, SELENOH, SLC4A7, CST3, LYZ, MX1, EPHB6, MBNL1, FAM91A1, PSMB3, S100A4, INHBE, GFRA1, APOL3, PSME4, ASPN, TCIRG1, KMT2A, PARP8, B3GNT5, PPP1R15A, IGSF23, A4GALT, LPCAT2, C7, TRABD, C2orf81, ZNF804A, PEPD, TSSC4, ANGPTL4, HK2, FEZ1, MEIS1, HINT2, MAML2, LPL, TBC1D8B, LEPR, RO60, KLKB1, APAF1, CYTL1, PCNX1, BAD, ITGAV, COX8A, HSPA13, CRIP3, ANKRD36C, NUBP2, MIOS, INKA2, RANGRF, UBXN7, BRINP1, TUBA8, RASAL2, GRINA, HLA-B, RUSC1, IRF7, ROCK2, PDE10A, UHMK1, MTR, NTNG1, IMPG1, SYTL5, CASP12, ZSCAN23, TTN, RTN4R, CCDC22, DSC3, CTU1, CRYAB, LTN1, MAN1A2, LSM10, TNC, KIF13B, EML4, CTSL, SDF2, FBXO6, SYNPO2, SLITRK6, CKB, HLA-A, PPDPF, MCRIP1, RELL1, GNG2, SORL1, COX6C, NLRP10, NRP2, BRI3, KIDINS220, TIMM8B, WNT5A, NKX6-1, KRABD2, PTPRD, AVL9, SNRPC, NRIP1, RSPO2, ANKRD36, ARHGEF10L, UBR3, FOSL1, MED13L, CALHM1, ZSWIM4, ZNF428, GSTP1, ARRDC1, FAM47C, PHLDB2, CRYM, KPTN, GPR37, TOP2B, MSX1, ZNF688, PFDN5, PDE11A, NUDT8, KLHL11, DYNLT1, PDLIM2, MMP1, EBLN2, CCDC171, FNIP2, NDUFB2, SOX18, NIPBL, ANAPC16, NF1, SCN1B, BAZ2B, CYGB, NANS, HUWE1, ZDHHC1, ADAMTS14, PNKD, DHRS4L2, LRCH2, KRAS, PHLDA3, LAGE3, GABRB3, SPNS2, COMT, TRADD, SMC5, NPDC1, IL17D, FLG, TNFAIP2, NQO2, TENM3, NLRP1, PRTG, ZFP69B, MT-ND4L, SHROOM2, AMOT, SPHK1, CD7, COPRS, ADGRL2, HIVEP1, DNAH10, NECAP2, CRTAC1, PSD3, LYPD6, MAP2K6, ARID1B, IL13RA2, IRF5, C20orf204, ATXN1, RSAD2, PDS5A, PIK3C2A, GIPC1, PWWP2B, NDUFA11, RRAS, RPL38, C12orf57, SGCA, MT2A, CCNO, RPS6KA1, COPE, PTGDS, ZDHHC17, IER2, MRPL51, ACAP2, LINGO3, SYNPO, UFL1, AKR1C3, AMZ1, TMEM258, DENND1B, RPS19, LY6E, RIC1, TMED8, NMB, ALDH3A1, SCN1A, GRIK5, LIMS2, TLE4, COL6A3, PSPN, MMP7, ZBTB34, MRPL14, KLF2, PTPN13, SNAP25, NAV1, COL5A2, PURG, TMC4, BAIAP2L2, FAM81A, ZBTB37, GTF3C4, SECISBP2L, FRYL, VSIG8, TMEM54, H4C9, GSG1, KCNT2, ZNF484, BACH1, GSK3B, ADAM12, HIPK2, ZNF771, PTPA, SORT1, GPX4, DHX58, AP2S1, PRKAG3, P4HA1, ROBO1, LAMTOR2, RFX7, PANX1, FAM169A, TRIP11, MACROD1, ZNF787, PCBP3, EFCAB11, ZKSCAN1, PCYT2, MEGF10, S100A10, CH25H, SNRPB, BANF1, ANAPC1, MMAB, DSG2, TRPM7, MTCL2, IRF3, SHARPIN, SLC6A6, AMOTL1, PARP10, NKTR, ZMYM2, BDP1, PAXX, SKAP2, DDAH2, TMEM147, LIN7B, GSTM5, SLC3A2, ZDHHC14, FHOD3, STK17B, MGST3, PRKAB2, MED1, LRRC17, ZSCAN32, CCDC14, P2RY1, COL4A2, FHDC1, IKZF2, CAND1, HLA-F, ITGA7, TCAF1, ACKR4, SLC25A1, NID1, COX4I1, GADD45GIP1, SH3BGRL3, RC3H2, MPEG1, ATP6V1F, SPON1, UQCRQ, C1orf115, EMSY, CRISPLD2, ANKRD9, GJA1, PTRHD1, MGP, UBR5, SLC39A4, ASH1L, MYLIP, SMAD6, CPXM2, GRK3, UQCRFS1, ARHGEF12, MED27, NUDT2, FZD3, NPR3, OLFML1, RPL28, NFE2L3, LGR6, HAPLN3, FAAP20, NXNL2, DLEU7, ARFGEF2, VAMP5, FASTK, IFIT3, RICTOR, ENPEP, PLAC9, PAK2, F10, ATP6V0D1, ABCA6, FBLN1, ARL4C, CDK5, RASA1, XG, TRAF5, DCLK1, GFPT2, NRP1, URB1, NDUFS5, UTRN, ROMO1, LRRC4C, SIL1, AMPH, HMBOX1, STX10, SNCG, ZSCAN20, RAB5C, USP9X, NTHL1, MRPS34, MPDZ, PRR14L, NDUFB3, COX14, PAX6, N4BP2, PGAP1, UBE4A, SIX2, SLC15A3, LSM4, TPR, SCAND1, GPR27, MGST1, SHPRH, ARL10, TDRD15, CBLB, MIEN1, LRRC70, AKR1B1, TUBA4A, SLC33A2, IFIT1, NBEAL1, RNASE1, PTPRQ, PLA1A, ZKSCAN8, MAPRE3, ARID1A, CDC34, COPZ2, MYO9A, RPS15, LUZP1, CD34, NLRC3, SYNJ2, TXK, CIMAP1D, INAFM2, APC, FLOT1, KIAA1217, PHKG2, PHLPP2, SCRN2, RAB34, SFRP1, LRRC71, CCDC51, GNB2, FBLN2, MYCL, ADAMTS6, OGT, THBD, EVA1B, SYNM, NPC2, NALCN, PMEPA1, MRPL12, DOP1A, ZNF292, CCKAR, THBS4, LEF1, INTU, MEDAG, KLF12, PKN2, LTBP2, HEATR1, IL6ST, PROCR, RNF169, CDKL2, ADCY7, ARPC1B, IRX4, DRAP1, CXCL5, COPS9, CDKL5, NCALD, TCF7L1, IRS1, CLTA, STK4, PHF3, CIB1, RTL6, PTPN14, LRRC45, NINJ1, SMG1, EDIL3, HEPH, CSNK1A1, FAM50A, NHS, VEGFA, CENPB, GABRE, TRIL, IGFBP6, NOSIP, EIF3G, WASHC4, NTN1, POLE4, KLHL4, MGAT4B, ANKRD17, MON2, SEMA5B, CBR1, NDUFA2, NOC4L, HOXB9, CDC42EP2, CBL, TSPO, ADAMTS12, CHD1, NOTCH2, UGGT2, TRIP6, ECI1, IFI27, DSP, NCOA3, BMPR2, PGBD5, FCRLB, VPS9D1, DYNLL1, PSMB5, TTC3, THBS1, LMO2, CARD19, STAP2, CCND2, PLEKHA5, RORB, MGST2, DDHD1, CCDC88B, BTBD6, ZNF37A, ITGA2, ZNF711, TXN, B4GALNT2, TSSK4, NHLRC2, IGF2BP3, HCLS1, HSPB1, TAOK1, KIF5A, UBR4, ADORA1, SEC14L6, SLC47A1, TRIP12, PALD1, NAA10, RAB3IP, UROD, MRPS21, EFEMP2, MAFF, MCTP1, CAPG, ALKBH7, JUNB, AGL, SELL, ZIC5, ANKH, LIN7A, CA9, NDUFB9, GOPC, IL6, NFKBIE, MCC, ANKFN1, RBM15, JOSD2, SLK, NHP2, SEMA3F, LATS1, SLC16A9, PODXL, IER5, NFKBIA, PLA2G2A, DOCK9, ANO1, CLCN3, S100A11, SIX3, MATR3, TANC2, AK1, SNTA1, BOLA1, LINGO1, PIKFYVE, EMP3, IGF2, ZEB2, TASOR2, SLC22A23, BLVRB, SLC9A7, KCNJ3, SCN9A, GPX3, ESM1, TRAPPC1, PIR, POLR2J, BLTP3B, CCNT1, SAMD11, KIF27, SOX8, YJU2B, KDM5B, ARFGEF1, DUSP4, PLP1, STOM, SLC2A4RG, OAZ1, MIF, TREH, RELB, HMCN1, HSPA1B, CLEC11A, TENM4, ADRB2, ANGPT2, REM1, KDM5A, VANGL2, LMAN1, NIN, RGS11, BTAF1, DENND4A, FBXO11, SSTR1, C11orf96, CYP4X1, ATP11B, TP53BP1, BBX, RUNX2, MROH6, WDR83OS, RHBDD3, DGKH, CREB1, ARHGAP27, TMEM255A, ARPC4, SEL1L, SPATC1L, C1orf35, TMEM219, C1QTNF12, FOXO3B, PRIMA1, TMEM60, CRYL1, GSN, ZFAND2B, TMEM130, CYFIP2, TMEM175, ZNF805, CHD4, MATCAP2, CREB3L2, AGTRAP, SDHAF2, PRRT1, NUDT22, XRN1, ABCC6, SAC3D1, NOL12, NDUFS8, LFNG, CHCHD5, FOLR3, ADCY8, RCOR1, RDH10, CPLANE1, DMXL2, TRPM8, CNOT1, SRCAP, KCNK2, TBX3, SERPINA1, FZD8, ZDBF2, NCF2, DNPH1, CLMB, HLCS, LMX1B, B3GALT4, ASIC2, ASIC3, DOCK10, ITGB8, SPECC1, GPATCH2L, ZSCAN29, RNF144A, SOWAHB, C1orf54, PPIH, RNF181, B3GAT3, HRNR, SORBS2, GNPTG, RILPL2, PRSS36, MAP2K3, INSYN1, PRADC1, C1QB, IDH3B, IL4I1, TMBIM1, SH2B3, VPS28, VCPIP1, F13A1, ID2, ATF5, RECQL, GAMT, SFN, NDUFB7, LRP1B, ZFYVE19, ATP5MC1, DNAJC6, RASEF, ST3GAL6, CCS, PHPT1, HNMT, RAP2A, NID2, TMSB4X, ANO5, LNPEP, PSTPIP1, HAND2, FAM168A, TMEM120A, FMOD, SLC7A1, HES1, CLIP1, TRAF2, CRIP2, DLX3, SPSB2, PEMT, TWIST2, OTUB1, ISG20, GPR161, PTAR1, LSM7, ZC3HAV1L, SPR, BCAT2, SCAF11, NCAM2, HELZ, CDK13, FBXO41, NAXE, CD81, MICAL2, BEX5, LMTK2, RTP4, RAC1, CLEC3B, PPIC, ANKRD36B, SELPLG, DCTPP1, ZDHHC2, DUSP5, POLR1A, CKLF, KRTAP1-1, WRN, PIM3, MRPL20, APCDD1, ADAP1, MED6, MYO1A, CIAO2B, ITSN2, SUPT4H1, DOK4, ZNF221, TMEM14A, ADRM1, CBR3, WDR86, TIMM17B, MMRN2, POLR2H, MGMT, NDNF, ZNF518B, CPEB4, SLC39A3, NICOL1, SLC50A1, PSMB6, ATP8A2, LTBP4, AP1S1, HSPE1, FAM167B, RPUSD1, NGF, RAPH1, MTMR2, ANAPC11, ZBTB33, RNF215, MINDY2, PRDM1, NFKBID, MCTP2, NEDD8, KYNU, MRPS12, POLK, CUEDC1, ZNF358, CTRB2, PLEKHM3, VPS13A, TRMT2A, CABIN1, LAMC1, RALGAPA2, EXOSC4, EIF3K, MIIP, ABCA1, PRKG1, CDC42EP4, TFRC, DDR2, SHISA4, TMEM186, ATP5MJ, ACTC1, SPAG7, ZNF580, CPTP, COL4A1, TM4SF1, NAGLU, AURKAIP1, CEMIP2, ZNF852, PCDH1, GALNT5, C1orf53, ITGB1, MAGIX, CSTB, FRMD5, ACSBG2, CD79B, RESF1, RPL39L, CACNB4, CIT, WDFY3, IL11RA, RGS7BP, ATP6V1E1, COMTD1, ITPR2, MRPL34, STING1, DICER1, MALSU1, ATP5MG, ATP5F1D, RPS27L, TLN1, ABHD14B, CD9, DSC2, COL11A1, FLRT3, MAP10, PI16, KRT8, PPP4C, AGPAT2, FRAS1, ZZZ3, ADH1B, FLYWCH2, TMEM204, HIF1A, CCDC102A, OCEL1, CYSTM1, TRNP1, ZC2HC1C, ENDOG, NPAS1, GXYLT2, GBP4, PLBD1, MKI67, SPP1, CYBB, DYNLRB1, PHACTR1, PGP, KCNJ2, IDI1, RANBP2, DYNC1LI2, TMCC3, JUP, PIDD1, MVK, REST, RAB27B, CNTNAP3, SCO2, CEP350, MT1A, ATP6AP1, PTPRF, MPG, F2RL2, PDIA5, RARG, MAP3K8, NPPB, SOX4, APRT, RBP1, SRGAP1, DOP1B, PDE4B, SFRP2, KIAA1958, WTIP, APOA1, LMOD1, ARHGAP28, VASN, GLCCI1, DUSP14, FCGRT, FGF7, HSPA1A, CA2, AUP1, USP31, NRCAM, TDRD1, IL15RA, CNFN, TRIM29, GREM1, MICOS13, VAMP2, ANKEF1, ETV1, ARHGAP31, POLR1H, CHPF, ADAMTS8, YES1, IBSP, VSIR, TBC1D4, NEURL1, FADS2, TEC, NAV3, SURF1, UBA52, ADAMTS17, KIF1B, SSTR5, PTPRK, TET3, RPS6KA4, CFAP20, GUK1, CLTB, IGSF8, EMB, IZUMO4, FXYD6, AAMDC, BMERB1, RPS6KB2, FAM20A, ZNF641, MEGF6, TJP1, CYYR1, FBLN5, GCLC, PRSS12, STAG1, KCNJ15, IFFO1, ETFB, IL17RE, TANC1, ISOC2, ZC2HC1A, ARHGAP32, BPTF, UBN2, RPL36AL, TAFA5, PDK1, SYDE2, FADS3, NAALAD2, STX1A, HAVCR2, PRRG4, ISY1, OTUD4, TSPAN8, RHOG, ZNF518A, ATP6V0B, ZNF354C, ATRX, ITGA3, CHCHD1, RBM12B, SOD1, WFDC1, ERBIN, FGD5, LSAMP, TAS2R31, DCXR, MRTFB, MCRIP2, AFF3, EDF1, ALMS1, CLOCK, POLR3K, COX7A1, ZBTB46, CBY1, BOD1L1, KLHDC9, MMP17, TUSC3, CCDC68, SELENOO, TMEM160, DTYMK, PLA2G4C, POMK, C9, PBRM1, SH3BP4, ATAD2B, C1GALT1C1, ADGRL4, LRMDA, APBA2, EP300, TMEM134, WNT9A, LAMA3, SERTAD1, MAPK3, NDUFB1, NME3, JMJD1C, TRABD2B, PPP1R7, C17orf107, ZNRD2, STOML1, PTPN4, PYCARD, SSR4, ITPR1, COPA, FLG2, NSD3, PSMB1, STAG2, NBL1, SLC44A5, UQCC2, GRN, SNCAIP, MAP3K2, PCDHA2, FRS2, CSF2RB, HSD3B7, HLA-DOA, MSMO1, LYPD6B, PLEKHA2, SLC7A4, FNDC3B, CEP290, ANKIB1, ANTKMT, MAP3K9, PHC3, ARNT2, APBB2, SSBP4, CFI, ZNF800, ECRG4, TSPAN4, CDC42BPA, SELENOM, ADCY2, SEMA6B, SHANK2, CELSR2, POLR2G, XYLT1, ITIH5, TYMP, OPRD1, B3GNT8, LRP6, PDZD8, UQCR11, MTMR4, PMVK, EPHA4, CLSTN2, ECSIT, ANKRD28, SYNDIG1, NQO1, HLA-C, ZMAT4, IPO7, HIPK1, MED13, JUND, SYT1, ZNF275, DPM3, MARVELD2, LGMN, ZBTB38, JMY, MIB1, TUT4, RALGPS2, CBX5, PLCD1, AKR1A1, WWC2, ENPP2, TRIM44, KAT2A, GTF2I, CDCA7L, ASGR1, CCDC186, SMIM29, PLEKHG4, LAMTOR4, SBNO1, IGF2BP2, TNFSF9, CYB5R1, AKAP9, OSBPL8, HECTD1, ANKRD35, SRI, ZNF772, MRPL4, PGF, CLASP1, LYPLA2, FGFBP2, BRAF, CCDC158, TAS2R3, LRRN4CL, TENM2, DSE, SCAMP3, IGFBP5, SPICE1, ABLIM1, LSM3, PEF1, JAKMIP2, SF3B5, ZFHX4, HGF, WSCD2, RBX1, PRSS27, TOX2, G6PC3, TRMT112, ARHGEF16, ACVR2A, UVSSA, TSPAN18, ZSWIM6, MAP1LC3A, MGARP, BABAM1, TP53I13, TRAPPC10, DACT1, IPMK, TMEM64, PSMB4, ATP5ME, TPGS1, FGF9, TEDC1, TRAPPC3, NDUFS7, HTR7, RFXANK, TALDO1, USP37, OSR1, MRPL28, DENND11, TRIAP1, MED18, CCDC85B, KMT2D, DDX39A, CHD9, ADGRL3, IDUA, FABP3, NUPR1, PPP2R3A, VPS13B, RIPOR2, CEND1, LIPT1, KMT2C, ZSCAN12, ZNF414, USP53, CEP295, PLEKHJ1, NFAM1, SLCO2B1, TNKS2, CASP8AP2, ELOB, MYO5B, KCNA4, DUT, HM13, SHISAL1, PHYHIP, LYVE1, CPD, ACSL4, NLRC4, XPNPEP2, PDE4D, PARP12, RABAC1, KLHDC8B, NENF, CYS1, CD2AP, MYCT1, DNAJC16, FER, AIP, UQCC5, CHD6, KCNA1, PIGQ, KIF2A, WSB1, CLIC2, CORO1B, SYBU, RGS18, CAVIN3, LRRC8B, WDR18, ANKRD30B, TAF2, OAS2, NLGN4X, ZGLP1, CNOT6, IMP3, SLC4A4, MACF1, KLF4, PSME2, TMEM208, OXER1, ITGB3, GLRX, MICAL3, URM1, C1QTNF2, CCDC71, ATP7A, NDUFB11, COX6A1, DOCK7, FGFR3, MDN1, GLB1L2, BRICD5, NTRK2, HES4, ACTL10, POLR2K, PRDX5, INF2, NCOA2, PRPH, NREP, CFAP57, SNRPD2, DACT3, MAL2, TIMM10, ARID2, ETHE1, PRAP1, NUDT10, RPL32, ISG15, RILP, ITGA8, NDUFAF8, TRIB2, CPB1, PELI2, KLHL28, IFI35, ROS1, SMARCC1, FPR3, SQOR, ENKD1, POLR2L, BIRC6, FAP, CDK17, MGA, NBDY, APBB1IP, BRWD1, UBL5, TNFSF12, ARMC5, RNH1, ZBTB39, TMEM222, NBEA, WNK1, CTTNBP2, SERF2, FAM171B, FOXD2, SNX21, SNTB1, DGCR6L, SMCHD1, EGFL7, LGR5, SLC66A2, CILK1, DYNC1H1, ELK4, BCL2L1, MRPL11, FKBP8, DENND3, C1orf122, FOXL2, TNFRSF14, ASPM, LIMCH1, ATP5IF1, CTTNBP2NL, ASPSCR1, PEBP1, TPPP3, CES1, LMLN, ERV3-1, ACVRL1, SYP, ARF5, ZIC2, KMT5B, GPR137, NDUFC1, NCR3LG1, ZYG11B, USP54, LMF1, U2AF1L4, GJA3, CAMK2B, NR2C2, LCOR, TRIO, DDX6, ATP5MK, PTGIR, PGAP3, SMC1A, RRAD, CLEC18B, FNDC3A, KMT2E, MCF2L, ALDH16A1, EMC3, RB1CC1, SNAPC2, PI15, GIT2, GALNT3, SNX30, BRMS1, C1QTNF3, ALG11, MIS18BP1, METRN, ANGPT1, PSMB8, SGCG, PGLS, MPHOSPH9, CFAP97, OASL, RAPGEF5, ADRA2C, SLC5A3, EMILIN2, RAB11FIP1, PRR13, MLPH, GAN, OTUD7B, FDXR, IREB2, GYG2, ARL6IP5, FIS1, HABP4, TRIM47, ARHGDIB, SLFN13, UBB, IQGAP1, SATB2, GAS2L1, NSD1, TIMM13, DOCK11, ID3, RGS7, OAS1, RALGAPB, FAT4, KCNK5, RWDD1, H1-2, MRPL41, MAN2A1, RGS16, KCNH1, TFAP2A, IFITM3, FAM167A, CSDC2, H2AJ, LTBP1, UBC, HIP1, PTX3, SLC27A3, PLA2G15, ERG, S100A13, PLCXD2, PSMA7, FBXW5, TASOR, WDR27, IL22RA1, CCL2, GCC2, DOCK4, PRRC2B, PRKG2, ADGRD1, KCNJ12, C12orf75, EPHA5, SMC3, SORBS3, VSTM2L, OSGIN1, ZNF699, CSF1, ACSS3, MAGI1, CCDC144A, MYOZ2, ELFN2, IL17RC, ID1, VKORC1, TRAPPC4, TGM5, SINHCAF, LAMTOR1, TNFRSF25, NFATC3, PPFIA2, C11orf21, BLTP1, RUFY3, SEC24A, SERINC5, FMN1, RGP1, BLTP3A, FAM174C, CLIC4, ENPP4, CHODL, TMEM205, SLMAP, PDE7B, REL, SCARA3, DYSF, TP53I3, DMXL1, USO1, SETX, SLX9, RELN, SELENOW
Column: JCMM-26-3862-s003.xlsx-IOvsMO-Unnamed_12
Caption: Table S1  Click here for additional data file

Genes (557): PMEPA1, FABP3, LMOD1, TENM3, QPCT, INMT, CPB1, HOXD3, LOXL4, FZD8, CDC50B, ZIC2, EPHA5, TRNP1, DDIT4L, TRPM8, GPX3, FAAH2, TMEM200C, STOM, PPP1R14A, ARG2, IGFBP6, DUSP4, PRRT1, MLC1, ENPP4, FAM131C, TFAP2C, CD200, AIFM3, TEKT2, SCUBE3, SNCG, C3, EDNRB, TOX, MEGF10, ADGRG6, GPR18, ITGA2, CH25H, TMEM158, ADAMTSL3, SAMD11, ACSL5, SOD3, PLCD3, IL4I1, DBX2, KRT27, KIF5A, PRG4, DKK2, THBS4, ACAN, CHRDL1, CD79B, KRTAP1-5, LRRC4C, LRRC71, NEFL, CCL2, SFRP2, IL6, CYP3A5, PRRX2, GAS6, BMP3, DSG3, LCTL, SCARA5, UNC13A, ID1, CFAP57, KCNT2, PCOLCE2, EGFLAM, DPYSL3, ARHGAP31, BMP8B, NCALD, DES, LAMP5, MLPH, SLC8A3, DYSF, KRT222, ST6GALNAC4, GALNT3, TRIM47, CACNA2D1, COL11A1, ADH1B, MYBPH, GNG2, SOX8, PKDCC, LYZ, NRG1, FHL1, SLC16A3, ZNF711, LRRC15, NTRK2, STAC, APOD, CYGB, RASEF, CACNB4, CAMK2B, PTPRK, CXCL12, JPH2, ATOH8, TSPAN8, ENPP5, MFAP4, SEMA3E, OGN, SULT1C2, ENG, FBLN1, LHX9, HCAR1, LAMA5, FRAS1, THBS1, RUNX3, SLC39A8, AADAC, SSTR1, PEAR1, HTR1F, CYFIP2, TNS1, MDFI, NPR1, SHISAL1, EMILIN2, CCL8, ST8SIA4, ADGRD1, CDC42EP4, SEMA3F, FHOD3, LRRC17, SAXO4, MECOM, CEMIP2, FMOD, ST6GALNAC5, BHMT, ACVRL1, LRRC32, MAGI1, GAP43, SLC14A1, XPNPEP2, PLXNB3, ACP7, GALNT1, ABCA6, PALLD, NTM, NLRP2, TSKS, SFRP1, DDO, TAFA2, SLC9A7, ITGA9, SLC27A3, OAF, WNT10B, CCL28, FBLN2, KIF26B, DOCK4, OLFML1, INSYN1, SLC7A2, ASPA, PRSS27, SCN9A, SLC7A4, SMYD3, FRMPD4, ANGPT2, FMO1, HTRA3, RARRES1, PLVAP, DYNLRB2, ATP8A2, C9, TBXA2R, CDC42EP5, F10, MEDAG, TMEM130, LMO2, CPXM1, GRIP2, AOC3, CSRNP3, FLG, ACSS1, B4GALNT2, PRSS36, TDRD1, CP, TOX2, FHDC1, SP7, NOVA1, CD34, NCAM1, KCNIP1, ARL4C, GRIA1, ATF5, TRABD2B, CIMAP1D, TMEM132B, PDK1, PNMA2, PTPRD, CRABP2, SNAP25, ITGA7, APCDD1, ITIH5, SYTL3, OSGIN1, CA9, SLC11A1, CCDC144A, MARVELD2, SYTL5, RGS7, GREM1, INHBE, SPDYE5, VEGFA, LARGE1, PAX1, STEAP1B, APBB1IP, EBF1, NSG1, MAP2K6, FZD4, C1QTNF3, RARRES2, DSG2, SEMA5B, ISLR, CLEC1A, ARHGDIB, VSIR, MYLIP, SERINC5, PTX3, TNFAIP2, SCARA3, ZFP36L2, LUZP2, ZNF488, ADCY3, ACKR4, TMEM204, OSBP2, HIC1, GLB1L3, CCL5, B3GNT8, FAM167B, SPON2, NRP2, VANGL2, PTPRN, FZD3, PTGIR, NFASC, LAMA2, PI16, HMCN1, TPD52, RGS11, APOLD1, SHANK2, KCTD16, COL12A1, RNF182, PODXL, ANO5, PECAM1, GDNF, PCDHA2, SLC22A13, KCNJ12, TXK, PDE9A, SPECC1, SPINT2, TRIL, EDIL3, TCF7L1, EXOC3L4, RTL3, TMEM255A, FGF16, TBX2, BAIAP2L2, FOXO3B, STARD8, LGR5, KLHL4, SLC9C1, KLF12, INSRR, RDH10, CHST1, TWIST2, WWC1, AKR1C1, GSDMC, ERBB4, IL33, PNPLA3, PKIB, SHISA3, IBSP, LYPD6B, SYT12, IGFBP5, POC1B-GALNT4, FGF10, CRLF2, ZNF878, BEX1, FAM180B, PALM, IGF2, HSPA1A, CLIC2, ADORA1, DLL1, SYT13, TMOD1, PDE1C, NLGN3, MAL2, STING1, SH3BP4, LTBP4, RORB, TSPAN18, COL18A1, EDARADD, SLC12A8, SPSB1, A4GALT, FGD5, TAS2R31, ABCC2, SCN1B, TEC, SYNM, GABRB2, TET1, RUNX2, ERG, CCN3, FGL2, ENPP2, MFAP5, ALDH1B1, C1orf115, CDK18, PLOD2, SLC47A1, NES, CLEC3B, SEMA3D, TNFAIP6, CD93, CLU, CRYAB, LEF1, OLFML3, NUDT10, MEOX1, ANKRD30B, ST3GAL6, MYLK, CROCC2, GJA1, MAN1C1, HYAL1, VIPR1, MTSS1, PRODH, UNC5C, CDCP1, KAZALD1, TNIK, GGT5, PDE4B, PLCL2, CBR3, ZNF804A, EPHB6, USP53, HAAO, CPN2, COL6A6, LRRN4CL, CRISPLD2, ITGA11, CASZ1, LGI4, SIGLEC1, ADH1C, BTLA, SLC43A2, ADAMTS18, ADCY2, NXN, MPZL3, ASPN, PCDH1, DRP2, HOXB9, NDRG4, FLRT3, SPP1, APBA2, KCND2, NFIA, BHLHE22, ROS1, SATB2, FBXL13, SHROOM2, RASGRF2, TRHDE, FPR1, NKX2-5, CD248, TENM2, ERICH5, KCNIP3, HIP1, FMN1, PAX9, ARRB1, RCAN2, CYS1, SOBP, DEPP1, KCNMB1, GALNT5, CARMIL2, SPX, PEBP4, NTN1, TNC, WNT5A, EPHA7, CCKAR, FTCDNL1, LRFN5, LFNG, CHRM3, RASL12, RAB3IL1, CRTAC1, GBP4, JAKMIP2, SDK1, GRK5, MYOC, SERPIND1, CHRD, HEPH, CHL1, DNASE1L3, TMC4, SOX11, FAM149A, NPTX2, TRIM61, FOXD2, MGP, PLA2G2A, FRMD5, TGFB2, F2RL1, MSI1, HTR7, GSG1, KRABD1, ACKR2, BARX1, G0S2, VDR, INTU, DNAJC6, NDNF, PHOSPHO1, MBP, ENPP1, CELSR2, TNXB, ANKEF1, SORT1, GLB1L2, MGST1, ERMN, CYP4X1, MCF2L, SLC16A6, TSHZ2, IL32, PFKFB4, ANO9, AMZ1, TGFB3, DNER, KCTD4, TBX19, CSF2RB, KIAA1217, CEBPA, PLCL1, CMC4, HPCAL1, LAMB3, PLAC9, INKA2, LYPD6, C2CD4B, CPXM2, CFAP46, CDH5, COL10A1, IQANK1, CADM1, PRKAG3, ACE, RASSF5, S100A4, MUC5AC, ID3, SCN1A
Column: JCMM-26-3862-s001.xlsx-IMOvsMO-Table_2_SuppInfo_The_full_list_of_DEGs_of_TLFCs_in_IMO-MO_group_via_RNA-sequencing
Caption: Table S2  Click here for additional data file

Genes (558): SLC43A2, EPHB6, SPSB1, LEF1, TRPM8, MYBPH, CD34, SPP1, MEDAG, LGR5, C1orf115, PNMA2, SEMA5B, ANO5, PKIB, TENM2, GBP4, SCARA3, ZNF878, PCOLCE2, CRLF2, MYOC, VANGL2, NCALD, SPINT2, CYP4X1, GAP43, C1QTNF3, DRP2, IGF2, SPATA13, FOXD2, CYFIP2, DDIT4L, DNAJC6, C2CD4B, SLC12A8, CAMK2B, DES, STING1, SIGLEC1, HMCN1, KAZALD1, WNT5A, RORB, GLB1L3, DYSF, PRRT1, CRABP2, TGFB3, ATOH8, CCL5, PRRX2, FRAS1, GNG2, TRNP1, FMN1, COL11A1, ADAMTSL3, GSG1, ADH1B, MUC5AC, CLEC3B, FHOD3, AIFM3, SLC7A2, CROCC2, ITGA11, CCKAR, MLC1, ISLR, EPHA7, KCNT2, IGFBP5, C3, DDO, ABCC2, GRIA1, SLC27A3, USP53, ENPP1, SLC14A1, CD200, TRIM47, KCTD16, LRRN4CL, APBA2, PEBP4, COL6A6, ASPN, MTSS1, INMT, DNASE1L3, TNFAIP2, ADORA1, CDH5, LRFN1, ZNF804A, AOC3, LRRC15, NRG1, SLC16A3, TMEM255A, CASZ1, MAN1C1, SORT1, KRT27, ARRB1, CP, MPZL3, NTRK2, MYLIP, TSPAN18, ERBB4, ENPP5, SAMD11, ADGRD1, WWC1, PCDHA2, RGS11, LGI4, BARX1, KCND2, ST6GALNAC5, SEMA3D, RCAN2, SCARA5, CACNA2D1, STAC, DUSP4, APOLD1, B4GALNT2, KLF12, OLFML1, OSBP2, LAMA2, ADGRG6, ACSS1, F2RL1, LYZ, FBXL13, APBB1IP, TRIL, SEMA3F, MEGF10, INSYN1, OGN, APOD, PRG4, ARHGAP31, ERMN, THBS1, ENG, GSDMC, RASEF, TPD52, ACKR2, SCN9A, SATB2, NPR1, LHX9, GREM1, JPH2, GALNT1, MDFI, NDRG4, GABRB2, CXCL12, FOXO3B, SLC7A4, SNCG, LAMB3, RARRES2, FHDC1, TBX2, TSPAN8, UNC5C, NUDT10, TAFA2, AMZ1, LRFN5, EPHA5, FGF16, CLU, TMOD1, CHRM3, SOBP, SYT12, MECOM, SULT1C2, LARGE1, TNC, CRISPLD2, ANO9, FAM149A, EDNRB, SPON2, G0S2, RUNX2, TMEM130, RNF182, CD93, VIPR1, FAM131C, MFAP5, ACAN, PDE9A, TDRD1, FRMPD4, GPR18, ALDH1B1, STARD8, BTLA, OLFML3, BEX1, DLL1, AADAC, NCAM1, PRODH, COL10A1, S100A4, FMOD, ITIH5, MARVELD2, ZFP36L2, TSKS, INSRR, LMO2, PRKAG3, CFAP46, PTGIR, TMC4, CFAP57, PAX9, ARG2, KCNIP1, TEKT2, NFASC, NFIA, ADCY3, MBP, TSHZ2, GGT5, STOM, DKK2, PEAR1, KRTAP1-5, VDR, UNC13A, SEMA3E, MSI1, RASGRF2, TXK, ACP7, C9, CHRD, ASPA, GPX3, NES, LMOD1, CSRNP3, IL32, ID1, LRRC32, SSTR1, RASSF5, EBF1, DBX2, ITGA2, HOXB9, ATF5, CYP3A5, IQANK1, ST8SIA4, SYTL5, GJA1, CLEC1A, AKR1C1, CCL2, PODXL, CARMIL2, CMC4, CRYAB, FAM167B, HTRA3, FZD8, NRP2, CPN2, LAMA5, CCDC144A, GAS6, MAL2, NSG1, SOD3, PLXNB3, FHL1, ACE, FAM180B, TNFAIP6, LYPD6B, FGL2, SYT13, SCUBE3, CEBPA, ITGA9, PLA2G2A, TRIM61, KCNMB1, DOCK4, RASL12, RUNX3, FGD5, LRRC17, WNT10B, B3GNT8, RTL3, PMEPA1, FLRT3, MAP2K6, ACSL5, PHOSPHO1, IL6, SAXO4, TMEM204, BMP8B, LAMP5, GALNT3, RGS7, XPNPEP2, A4GALT, IBSP, CACNB4, MLPH, TENM3, GRIP2, DNER, CDCP1, ITGA7, SYNM, LRRC4C, KIAA1217, APCDD1, IL33, NPTX2, DEPP1, SOX11, SLC9C1, ST3GAL6, ERICH5, LRRC71, STEAP1B, PDE1C, PKDCC, PLAC9, PLCD3, MYLK, HIC1, ATP8A2, HSPA1A, COL12A1, EMILIN2, SLC8A3, MFAP4, LOXL4, TOX, ADAMTS18, SERPIND1, TBXA2R, CCL28, FMO1, CA9, PTPRD, TMEM158, SMYD3, FGF10, DPYSL3, LCTL, HTR7, THBS4, SPX, SH3BP4, CHST1, PCDH1, SLC11A1, EDIL3, SNAP25, PLVAP, CD79B, FBLN1, ZNF711, JAKMIP2, TWIST2, PDE4B, VEGFA, TNXB, ACKR4, DYNLRB2, TFAP2C, VSIR, HOXD3, TMEM132B, OSGIN1, RAB3IL1, RARRES1, BMP3, CPB1, FZD3, SPDYE5, SOX8, INKA2, PALM, CDK18, FZD4, TRHDE, ENPP4, MGP, ROS1, IL4I1, CD248, FBLN2, PALLD, PRSS27, KCTD4, HCAR1, SPECC1, PLCL1, FPR1, PTPRN, EGFLAM, EDARADD, HEPH, POC1B-GALNT4, ARL4C, SFRP2, CRTAC1, CEMIP2, FLG, BHLHE22, PLOD2, PNPLA3, SP7, SFRP1, TBX19, ANGPT2, ADCY2, NTM, CYS1, SLC39A8, TMEM200C, ABCA6, ID3, CELSR2, LFNG, KIF5A, SLC9A7, CPXM2, COL18A1, KIF26B, PAX1, CPXM1, IGFBP6, CHL1, EXOC3L4, PLCL2, MGST1, TNIK, SHROOM2, NOVA1, SHANK2, SERINC5, ST6GALNAC4, TET1, CDC42EP5, ANKEF1, SHISA3, NXN, DSG3, PFKFB4, F10, NDNF, MCF2L, HIP1, OAF, TNS1, INHBE, GALNT5, CYGB, KCNJ12, CCL8, LYPD6, NTN1, LTBP4, CADM1, SLC47A1, RDH10, FAAH2, LUZP2, ZIC2, TRABD2B, TEC, KCNIP3, NLRP2, BAIAP2L2, ERG, DSG2, FABP3, HPCAL1, PI16, SCN1A, PPP1R14A, KRABD1, NEFL, CSF2RB, HTR1F, FRMD5, SDK1, ACVRL1, TCF7L1, KLHL4, INTU, TAS2R31, CHRDL1, SLC22A13, NKX2-5, PTPRK, ENPP2, CH25H, HYAL1, GRK5, CLIC2, ADH1C, ZNF488, GDNF, SHISAL1, QPCT, TGFB2, ANKRD30B, CDC42EP4, TOX2, BHMT, PTX3, GLB1L2, CBR3, MAGI1, CDC50B, PRSS36, PDK1, FTCDNL1, PECAM1, NLGN3, CIMAP1D, SLC16A6, HAAO, SCN1B, ARHGDIB, SYTL3, KRT222, MEOX1
Column: JCMM-26-3862-s001.xlsx-IMOvsMO-Unnamed_12
Caption: Table S2  Click here for additional data file

Paper: PMC9279595 (part 2 of 2)
